Paper: PMC10247366 (part 1 of 2)
Gene lists read by software from the paper's tables and supplementary files (Rummagene). Names were converted to human gene symbols, whatever the organism studied; row order is not kept.

Column: 41586_2023_6089_MOESM11_ESM.xlsx-Fig_4d-Gene_names
Genes (1982): KLHL36, TUBB2A, GPD1L, LEMD2, CARHSP1, TTC19, ATP6V0D1, MRI1, LSM12, SLC2A1, DNAJB1, NCBP1, DDX39A, SNRPA1, TRABD, TMEM43, NCAPG, COPS8, CAPN2, SLC25A13, APOB, TMED2, MACO1, MACROH2A2, DHCR7, ALG1, HSPH1, HSPA5, ZC3H15, EHD4, ELOC, AGK, SLC1A4, HMGB2, FAIM, CPVL, TOMM40, GLS, AP3S1, QNG1, TMEM41A, DCTN6, B2M, HUWE1, DHRS7, PIGW, RAB10, CLPX, HTT, RPL27, VPS16, HGH1, RUVBL2, CCAR2, NDUFA3, RPL32, KIFBP, IGF2R, RALA, EMC6, NDUFS2, ACP1, SLC39A10, CLN6, RCN2, NCKIPSD, SLC16A1, RAB14, EEF1D, LYPLA2, ENOPH1, EIF4H, ARL1, WDR48, COX7C, CKAP5, VIM, POLA1, CLPTM1, NUBP1, PTCD3, EMC7, HNRNPC, MTHFD1L, STUB1, PRPF31, ARIH2, STX5, ABCE1, APMAP, AKR1B1, ACTR10, RPN2, ATP1B3, YWHAB, EIF2D, MCU, AP3D1, CNOT1, WLS, SLK, EBP, NDUFA9, TBC1D15, TMEM70, SRP54, UBA1, WARS1, HSD17B4, CYB5R3, MYH9, CAD, ILF3, UTP20, VCP, CXCR4, CERS1, DNAJC11, INTS4, ATP5ME, VKORC1, MACROD1, APOOL, TRPC1, DPM1, TMX3, COPA, ATP6V1F, TXNDC12, AK2, DBI, GNPTG, ARL6, NARS2, U2AF2, USP5, RPL5, MRPS2, RPL4, NOL11, MAP2K2, RPS27, PIGK, TMCO1, DBNL, SRSF9, USP24, RB1, ELAC2, SMPD4, TMEM201, CYC1, HSPE1, UNC50, MMS19, USP48, SLC25A3, NAP1L4, CTNNBL1, KPNA2, CDC42, DUT, SEC63, NUP107, GLRX3, ADSS2, MLEC, NAMPT, PYGB, GOLGA4, PRPS2, AIFM1, PTPN11, POLE, ARPC2, NAA10, MAGED1, UBAC2, NCAPG2, GSTP1, PSMD10, ELP2, TXNDC9, CWF19L1, CMPK1, ABCC1, LAP3, ATP5F1D, AP2M1, TBC1D4, USP9X, PYCR1, CPNE1, ETFA, PPM1F, HDHD2, DCAF1, ELP6, FASTKD2, DDB1, MSH2, ATP1A3, GNL3, HNRNPD, FOCAD, MRPL39, AAAS, FN3KRP, SPTLC2, ABHD14B, DNAJC3, BCO2, RPL30, HACD3, RAD50, LIMA1, SLC30A5, WDR18, NF1, MAT2A, MRPS18B, CTPS2, COX4I1, MAP2K3, SLC35B2, IPO11, PRC1, ESD, SUCLG2, EIF4G1, SMIM7, RPL34, VPS50, HNRNPM, OTUB1, FKBP4, SLC30A7, SUCLG1, HADHB, BCCIP, POMK, MT-CO3, RACK1, CDK1, TBC1D9B, RPAP1, MANF, KIF13B, DOLK, SURF4, XPO5, B4GAT1, KIAA2013, PLSCR1, SLC25A5, SNRNP40, RPA1, PDLIM1, GMPS, STAT3, MAGT1, FDPS, ZW10, SYNJ2BP, GAPVD1, REEP4, POR, NPLOC4, TBC1D23, CEBPZ, RNF114, BBS9, U2AF1, ASNS, FANCD2, DGAT1, IPO8, EGLN1, ACAD11, MPI, NIPSNAP2, GPR107, OGFOD1, STRN3, ATXN2L, TIMM29, COX6A1, PRMT5, SEC61A1, TXNL1, EXOC4, ARL6IP5, RPL7, KPNA1, TM9SF4, NELFB, UQCC4, SERINC1, ARPC3, AP2A2, IPO7, TBL3, PSMF1, CAPN1, H3-3A, PLS3, EIF4G2, DTYMK, VPS35, DPYSL5, EIF3M, SHMT2, UBE2K, KDM3B, SNRPF, RPL28, SOAT1, PFN2, MTPN, SDHB, ERGIC2, TRAFD1, NUP37, CORO7, NUP88, ATP2A2, EIF4A3, YBEY, TUBB6, RECQL, NSDHL, CTNND1, RPL3, DYNC2LI1, TIAL1, NUP85, SFXN4, EIF3H, ATP6V1H, RPL10, RAB21, FAR1, CUL3, NCAPD3, FHOD1, ALG8, SEC24B, OGT, MCM3, ELOB, DNAJB6, ETFB, AUP1, BRCC3, ZFR, ARPC1B, NOMO1, FKBP1A, RTRAF, ACLY, SCO2, NARS1, RPL37A, EEF2, JAGN1, SLIRP, HACD2, GLUL, DFFA, POLR1C, CLIC4, DRG1, ELAVL1, TRA2B, METAP1, DDI2, EDC3, SLC7A6, PIGS, FASTKD4, RAB9A, EXOC2, ALDH3A2, ERG28, RPL7A, TP53RK, IMMT, CHP1, RPF2, PSMC1, TMEM115, SORD, PRMT3, NUP62, PCID2, RFC3, PRPSAP2, YIPF5, SCYL1, VDAC2, VPS26A, IK, TSN, PGRMC2, ARCN1, POLR3A, SFXN1, LIG3, MYO1B, CLTC, MTR, SMC3, NAA35, HSDL1, TUBB, RNASEH2A, PHB2, EIF2S1, HNRNPK, VPS33B, NDC1, RBM39, SETX, CBS, EIF2B3, GRHPR, HNRNPDL, GFM1, INTS2, SKIC2, GPD2, DARS2, TP53, BIRC6, OXA1L, NONO, HMOX2, EWSR1, CTSH, YWHAE, XRCC6, RO60, THUMPD3, RPS20, SLC35B4, GALK1, ATG9A, SPTBN1, ATAD3A, PHF6, NSF, PAM16, VPS53, CDKN2A, SEH1L, RPL38, TRIM24, TUBGCP4, RPL21, SRM, CLCC1, PSMD6, AARSD1, RPS24, IDI1, ACBD3, TXNDC17, ALDH9A1, NUP188, TRMT112, FAM91A1, FXR2, DDX21, MAPK1, GPAT4, RHOT2, PRIM1, STOML2, TRAF6, ATP5PD, RUVBL1, ELP1, PHKA1, CYP51A1, HIGD2A, MON2, SPR, KHSRP, PDS5B, NDUFA6, LCLAT1, LRBA, DERL1, EIF4A1, CSTF1, PRKRA, UTP15, PPP2R1B, SCP2, GTF3C3, SLC12A2, PUM1, SMC2, THOC3, TMX2, PSMD4, RCC1, DDX17, SRI, CNPY2, ALDH16A1, EXOSC3, ATP5IF1, HACL2, UBE2M, CMBL, ITPA, GSTK1, RIOX2, PDIA4, PRPF6, TFIP11, POLR2A, TPI1, HNRNPH2, ATXN10, SMIM11, IMPDH2, TIMELESS, PPIH, GRSF1, CERS2, CTTN, SC5D, MTHFD2, PSMD12, ATAD3B, CPSF3, ARPC1A, METTL13, LRRC47, URB1, ORC3, AARS2, CCT5, RPL13A, LMF2, EMC3, CHORDC1, CCT7, VAT1, LARS1, STAM, RMND1, PTDSS1, CNIH1, RELCH, CAND1, SRRT, ZNF207, ARRB2, POMGNT2, BRI3BP, UCHL5, HAX1, SND1, RTN3, OCRL, ABHD12, TRA2A, TMX1, CCT6A, DYNC1H1, ASPH, PDHA1, PPP2R5D, RPL9, SLC3A2, ANXA6, ILF2, PPP1CC, ARPC4, TOMM70, ACAA1, DPY19L3, RNF170, RRM1, HECTD1, EIF2B2, ACTL6A, ITCH, REEP3, SLC25A12, HNRNPL, ODR4, HSD17B12, XRN2, TAB1, ATP5MF, LANCL1, DSP, NFS1, C3orf38, TIMMDC1, USP19, ST7, CBFB, HDAC1, DDX6, B3GAT3, GRB2, ANKLE2, USP39, RAB3GAP2, THEM6, EXOC7, RPL12, RPS21, PHB1, TMEM161A, GPAA1, MMACHC, ABCB7, CDC27, XPNPEP1, NAP1L1, CLUH, COPS3, CYBA, POLD1, RAB35, TTC27, ANO10, OPA1, GNPNAT1, ATG4B, NCLN, PPIA, BABAM2, LMBRD2, SSR1, CHCHD3, DNAJA1, CDC73, NUP210, RTF2, NOC2L, DCXR, FASN, EYA3, ATP9A, DOCK7, GABARAP, ATR, NDUFS1, SNRPD3, ARL6IP1, CZIB, COPZ1, FITM2, ADSL, ARHGEF1, RARS1, ARIH1, ATL3, ERGIC1, SLC25A11, CBX5, WFS1, MYH10, PAPOLA, HDHD5, CYFIP2, SCAMP1, MRPS28, THUMPD1, PDS5A, UBE2L3, SNRPD2, HNRNPA0, PGM1, PREB, GTF2I, TBCB, TELO2, SNX27, MDN1, LIG1, HSD17B11, PSMC3, DAD1, PNN, TXN, PRDX6, SCD, PDE12, CD2BP2, CERS5, CKAP4, KEAP1, SLC19A2, POLR2E, ADI1, CNOT11, TRIP12, CIAO1, PNP, LAGE3, LASP1, SLC39A14, RPL22, RPS5, RPS14, HEATR3, COXFA4, LETM1, KIF5B, CCDC51, BLVRA, IPO5, TTLL12, DCP1A, JUP, IDH2, MYO6, ANXA11, YWHAG, NUDT16L1, RMDN3, DUS3L, PMM2, SF1, IRF2BP1, RHBDD3, AK4, GSK3A, TARDBP, RETREG3, TACO1, COX5A, RNF20, RBM14, RPL36, NME4, SBDS, MRPS22, PRDX1, MBOAT7, SPCS1, DNAJC19, MACROH2A1, LMBR1, PMPCA, CENPM, TFCP2, PPME1, RPTOR, ACTN4, AARS1, VTA1, TSPAN3, FERMT2, MCM2, SDHA, VKORC1L1, CTSB, TAPT1, DLD, ANXA7, FTSJ3, APRT, ATP5F1C, ESYT1, CACYBP, PCBP2, SPTAN1, SPART, PIGG, UROD, TRAPPC8, CBX3, SUPT16H, RAB1A, UBAP2L, SRPRB, DDX47, SLC67A2, AKAP1, RAB3GAP1, GTF2B, CHAF1A, ATIC, RPS7, NUDT15, YIF1A, GJA1, SEPHS1, NOLC1, MAD2L1, CKMT1A, SLC25A4, XPO4, OXSR1, YME1L1, RPL18A, SNRPD1, EIF2A, PYCR2, DYNC1I2, PPID, EMC1, VDAC1, OXCT1, FLNA, MRPS7, SCYL2, MCMBP, DERA, CSTB, L2HGDH, REEP5, EIF6, ATP2B1, GPI, FANCI, CUL1, CIAO2B, PTPRF, AASS, RAB13, LDHB, LMNB1, GABARAPL1, SSU72, RTN4, POLR2C, WDR82, KDELR1, COPG2, GYS1, MPHOSPH6, ABCD3, INTS1, EDC4, PCBP1, STAG1, PSMB1, ATP5PO, MRTO4, SYNCRIP, SLC6A15, AKAP8L, PSMD7, TOP2A, MCM4, TUBA1C, PPP6R3, FADS1, HDAC2, TUBB8, CANX, COMMD3, STX4, PDCD5, UPF1, SQLE, HADH, NT5C3A, RPS25, NUBP2, UBE3C, DCPH1, CHERP, RPS6, COG5, GTPBP4, ATP5MK, SNRPE, KPNB1, EIF3G, NDUFS3, WAPL, PWP1, SHPK, ECI2, CLASP2, TEX10, PTK7, ANKFY1, XPOT, TMEM33, CAPZA1, AAGAB, KPNA4, ACOT7, BTAF1, NOP58, PPP2R1A, NDUFB4, SKIC8, PCK2, PHKG2, ACTR2, NUP155, SEC23IP, BAIAP2L1, PPP6C, TOR1AIP1, NDUFA5, FARSB, YWHAZ, TUBB4B, LEMD3, CELF1, GFPT1, DIAPH1, HNRNPH3, SATB2, PSMA3, EIF5B, CCT2, SLC5A6, FUS, PGAM5, NDRG1, PDCD11, ILK, CNIH4, LONP1, MCM6, DDX1, RPL19, RTCB, CHAMP1, SLC5A3, EML4, ACSL4, RIC8A, POLDIP3, POLR1A, STRN4, RBM17, ACADSB, STRN, PPIE, PPP4R3A, PARP1, CHCHD6, SRSF11, UQCRQ, NCAPH2, MYDGF, NIT1, ZC3H11A, AAR2, EIF2S2, ARF5, DDX39B, FHL1, GSPT1, TARBP1, RNF126, TLN1, ADISSP, IPO9, EIF2AK2, ARMC6, OMA1, UFSP2, GLUD1, PRPS1, RPS16, HBS1L, HLTF, HCCS, PNO1, IARS2, TRMT1L, TPP2, MTCH2, GNE, VAC14, PSMC6, ROMO1, CTPS1, NAA50, NPM3, RRBP1, CKB, TNPO1, ADH5, RBBP9, CLIC1, TMEM109, WDR1, RETREG1, SLC4A2, ATP2C1, AGPS, NNT, PSMD13, PTDSS2, TUBGCP2, IDH3A, TMPPE, CRKL, ILKAP, MAGED2, UQCRC2, AASDHPPT, ELP3, PUS1, TUBB3, P4HB, SLC25A17, NUDT21, PTBP1, LDHA, HSP90AB1, HSPD1, ABHD10, EMD, LAS1L, HSPA14, ATP1B1, NLE1, SELENOI, NPM1, MYBBP1A, TMEM97, TMED9, CORO1C, DCTN2, DSTN, RPL11, NCAPD2, PSMB5, FASTKD5, SLC38A1, STT3A, NPTN, SEC23B, SLC6A8, LBR, CA2, RPN1, RANBP2, UBE2G2, RPS15, TCP1, EIF2B5, GNPTAB, SRPRA, INTS3, AP1G1, EXOC6, BOLA2, DHX15, SPCS2, SRP14, ARHGDIA, RPS3, PKM, ATP8B2, VPS51, UQCRC1, MDH2, GATB, PPP1CB, RPL27A, CALU, TMTC3, ULK3, FAM3C, EIF3B, WDR3, MBOAT2, SLC9A1, CAND2, DPY19L4, LSS, DYNLT1, PPP1R12A, DNAJC30, RAB5IF, RPS2, GANAB, EEF1B2, FUBP3, PGP, ARF4, PSAT1, SLC25A10, PELP1, NOSIP, HAGH, SAMM50, HIBCH, TMEM165, PCMT1, NUP214, ABCB10, PI4KA, SMS, MIPEP, NEK9, MSH3, GBF1, SLC25A20, CNOT10, SLC33A1, TNPO2, DNAJC16, NME1, EEFSEC, LIMD1, UBR5, TES, MRPS10, ATAD1, PGRMC1, SLC25A6, ATRIP, COX5B, PIN4, SEC13, AIP, SRSF1, ATP1A1, NUDC, DNAAF5, INTS9, SNX9, S100A6, KIF11, WDR41, TRAM1, UBXN1, UBE2O, SCRN1, HSP90AA1, MCCC2, SEC24C, LYAR, YIF1B, PCNA, MYL6, TBL2, DAZAP1, TOMM20, SEC62, GRPEL1, PSMG3, TMEM208, UCK2, SHMT1, TMEM161B, PA2G4, MT-ND1, COPB1, IRS4, NUP93, EEF1G, NASP, ANP32E, DEGS1, ARL3, ALDH7A1, SCD5, SLC27A4, MDH1, ACAD9, THOC5, RPS11, DCTN1, GALNT2, RPS23, PIGU, NOC4L, DNAJC7, NUP98, PSMC5, ERP44, SUPV3L1, FGFR1OP2, STXBP3, PLCG1, ATP5F1A, TCAF1, EXOC5, ORC5, PPIF, PIN1, SERBP1, FAM241A, PTPN1, AFG3L2, TOMM22, DHCR24, GNB1, RDH11, PGM3, RDH10, MRPS23, PDCD4, NOP56, CYFIP1, PIK3R4, PSMA4, RBBP5, ECHS1, PDXDC1, YWHAQ, POLR1B, ATP5PB, SSBP1, PMVK, PPIL4, SLMAP, DPYSL2, AAMP, TXNDC5, CSDE1, COPS2, NT5DC2, SCRIB, UBR4, SLC35F1, ECHDC1, AGFG1, SNRNP200, SMU1, TXN2, AP2A1, LPCAT3, NUCLEOLIN, TM9SF3, NME3, U2SURP, SMARCC1, PGAM1, NUMB, RPL6, FSCN1, DDX46, DCTPP1, DCAF7, RANGAP1, PRPF4, GATAD2B, PCNP, DSC1, PLOD2, NAPA, SEC16A, IER3IP1, PGK1, NT5DC1, SYNGR1, POMT2, FABP5, UFL1, FKBP5, TBCA, OSBPL8, WRNIP1, STMN1, POLR2H, ARF6, GGCX, AGPAT4, RNF123, CDC37, NKAPL, QRSL1, XPO1, CKS1B, BUB1B, HSPBP1, FBL, ARL8A, CPSF2, SLC7A5, EI24, GEMIN4, KHDRBS1, CBR1, THOP1, PPP1CA, CDC16, SLC35F6, TK1, PMPCB, RAE1, EEF1E1, PKN1, NUP133, BPNT1, SKP2, YIPF4, ANP32A, RPS9, GPR180, SAR1A, ACADM, NPC1, VARS1, MEMO1, TRAPPC1, COMMD4, RBBP7, TSPO, UCHL1, ACTR1A, PDCD6IP, ABCF2, PAFAH1B1, NDUFAF4, PTGES3, HSDL2, ETNK1, PHGDH, PSMC2, REEP2, PIGN, PRKCI, ARGLU1, YTHDF2, COMMD2, TM9SF2, EXOSC10, EIF3D, RIF1, TSFM, RFC5, PI4KB, ACSL3, CPNE3, VPS29, ANXA5, ECPAS, CTNNAL1, NOB1, PCBD1, IDH3B, AIMP2, CNBP, ASH2L, DIS3, XXYLT1, PYGL, EPRS1, AP2S1, DCAKD, RNF40, CMAS, CHUK, MATR3, SART3, RPL18, AK1, CDC5L, ZDHHC7, METAP2, TUFM, CS, RCC2, RPL14, SWAP70, GCN1, SAAL1, NIF3L1, FAF2, RRAS2, TBC1D2B, COPE, TRMT1, CEPT1, FEN1, RAN, CARM1, RPSA, TRAP1, SGPL1, AK6, MTOR, CDS2, GART, SPTLC1, TNPO3, APEX1, XAB2, RNPEP, SCAMP2, TMEM164, SLC1A3, FKBP8, ADAR, RCC1L, HSPA8, MSI2, PFAS, TRAF2, MT-CO1, COPG1, POLR3B, MTREX, ADGRL2, MICOS13, CSE1L, ALDH6A1, RPL8, PHF5A, PREPL, ALDH1B1, FIBP, NT5C, IDE, RPS10, MSI1, TBCE, TMED3, LPCAT1, EIF5, CPOX, IPO4, PITRM1, MGST3, NCKAP1, EPB41L2, TMEM209, TMEM126A, MYO1C, COPB2, PRKAR1A, SLC61A1, RPL24, KIF2C, CCT8, PRDX4, PSMD3, NCAPH, PSMA5, POLR3C, OAT, RMC1, STT3B, ARFGEF1, ATP5MG, ANP32B, RNF5, MARK2, KDELR2, BPHL, NCDN, CCT3, ACACA, ATL2, CDK4, MTCH1, CYP20A1, POMT1, PRDX3, IGF2BP1, HNRNPA2B1, ATP5MJ, NSUN2, RNPS1, VPS4B, HSPA4, CSRP2, TIGAR, PDIA6, PTGES2, CNDP2, BRAT1, HEATR5B, WDR11, USO1, ACAT1, COQ8A, MAPRE2, TOMM5, TRAPPC5, GEMIN5, PSMD14, RPA2, USP7, EXOC1, AMPD2, COMT, TMEM128, CISD2, YWHAH, SLC30A6, CYB5R1, PFKP, DDX20, THOC2, FDFT1, THOC6, WASHC5, RFT1, RPL23, RTCA, BOP1, RPS18, SEC31A, MSTO1, ENO1, PHPT1, MYO1D, DHX9, SSR3, ATP5PF, CLPTM1L, HNRNPH1, ACAA2, CDIPT, PPA1, PLAA, PRPSAP1, IDH3G, STRAP, MED23, FARSA, NANS, HNRNPLL, PEBP1, IARS1, ARL10, ACAT2, PFKL, VPS26B, MSH6, MTX1, SLC1A5, VAPA, TOMM34, LRRC41, POLR2B, DDOST, HPRT1, SLC35E1, ZDHHC3, YBX1, RPS12, TIPRL, RPL29, GOLM1, CCDC93, NBAS, TARS1, SERPINH1, HS2ST1, TRIP13, TIMM50, ESYT2, NDUFA11, PDCD6, C1QBP, ALDOA, ZMPSTE24, ZNF598, GNAS, XPO7, COQ9, PIGT, TMPO, MIF, SEC61B, TPCN1, NOP9, LRWD1, TERF2IP, IQGAP1, CDK5, ACBD6, TIMM44, VPS35L, HAT1, GPS1, PPP1R8, UMPS, UQCR10, PPIB, IDH1, NPEPPS, EFTUD2, SF3B1, HK2, SCML2, PAPSS2, PRKDC, MT-CO2, COG1, ABCF3, SLC25A1, MKRN2, CUL2, UGDH, ORC4, CCDC47, PPA2, ACTR3, ALG6, USP14, GMDS, TKT, HDLBP, TRIM33, C19orf25, AGL, APH1A, MCAT, SACM1L, RELA, ADPRS, TM9SF1, REPS1, PDXP, APPL1, TBC1D10B, EVI5L, RPL35A, AHSA1, POLA2, PRIM2, POLD2, CTR9, GOT2, RANBP1, HSP90B1, DYM, SCAMP3, HINT1, EMC8, SUCLA2, PRPF19, GSTO1, PGLS, ANAPC7, DNAJA3, NTPCR, ADD1, SKP1, BUB3, TLE3, RPL13, TIMM17B, HEATR1, ACTR1B, ANAPC1, SMC1A, NDUFA13, ZC3HAV1L, SPNS1, ATP5F1B, WASHC4, KNTC1, ATP13A1, HM13, SLC6A9, PTRH2, NEDD8, PDLIM5, AMFR, LARS2, EIF3I, DCD, MT-ATP8, DNMT1, SIGMAR1, AIMP1, GOLT1B, CUL5, DNAJA2, PSMD1, SLC7A1, GAPDH, RNH1, STAG2, TMEM38B, SRP68, SCAMP4, MT-ATP6, CLASP1, LRRC59, UQCRH, DNAJC8, RFC4, GTF3C4, LYPLAL1, PSMA1, SEC23A, PELO, CYB5A, RPS17, FLNB, RINT1, GCLM, MT-ND4, CTBP1, MSMO1, XRCC5, LIN28B, EIF2B1, STIP1, SUMO1, ATG7, PDHB, SLC30A9, LRPPRC, UNC45A, VAPB, NDUFA8, YARS1, CLINT1, CTBP2, DHX30, SRSF7, LTA4H, SRP72, SLC38A2, CFL1, LARP4B, FAHD1, DPY19L1, RPL17, TRIM25, POLDIP2, DPAGT1, PRDX2, TRRAP, CSK, ALDH18A1, RPL15, NUB1, ATP2B4, ALDH1L2, TPT1, HELLS, LMNB2, RPL10A, NUP160, COQ5, SSR4, WDR75, SAMHD1, EIF3F, COPS4, PSMD2, PFKM, PPP5C, NDRG3, CDK2, MEAK7, MAP1S, PSMG1, NGLY1, SEC22B, PC, WDR77, DNAJC10, MKI67, CHD4, MCTS1, CLNS1A, PYCR3, MCM5, MCM7, PRKCD, DRG2, GAK, ABCA13, NOL9, H3C15, ZC3HC1, EIF4A2, ARHGAP1, GSK3B, CCT4, SEC61A2, NDUFA10, RPL35, TUBGCP3, PDIA3, COX6C, LMAN2, IQGAP2, LUC7L2, BCAP31, HGS, NIPSNAP1, BZW1, PAICS, GMPPA, ERP29, DCUN1D5, G6PD, SCFD1, DYNC2H1, SPC24, RPP30, FECH, CALR, RER1, EIF3L, LCMT1, WDR12, GLO1, KPNA3, OGA, SLC29A1, AQR, PPM1G, OSTC, GSTM3, NDUFS6, CPT1A, MAP2K7, MTHFD1, ERCC6L, ENAH, DSG2, SRRM2, ICMT, GTF3C5, TRMT10C, CHPT1, RPS8, SF3B3, CERS6, RCN1, PRMT1, KLC1, EXOC3, PLEC, CKS2, KTN1, YARS2, FUBP1, VAMP7, TUBB4A, MTX2, HSPA9, LUC7L3, OSGEP, FAM162A, APEH, TRAM2, MRE11, PKN2, DNAJC13, AP2B1, RFC2, UCHL3, TRIM28, RUFY1, STAT1, ALG3, HDDC2, GMPPB, NUP205, DYNC1LI1, PGD, HSPB1, LYPLA1, RPS27L, ALDH5A1, RPLP2, SKIC3, CDC45, VPS4A, LARP4, WDHD1, COG2, CARS1, CNP, DIAPH3, VDAC3, SMC4, ARHGEF2, CCDC22, LTN1, SSRP1, EIF3A, SLC25A24, NMD3, MID1, AP1M1, DBN1, TALDO1, VMP1, TMEM41B, PSMC4, ALG5, IRAK1, RTN1, DBT, DNAJB12, TOR1AIP2, ZC3HAV1, SMARCAD1, HNRNPU, SYNE1, HK1, GRWD1, BAG6, GPRC5B, YIPF3, ETF1, ARHGAP17, CUL4B, EIF3E, MFSD1, H4C1, PSMD8, PRPF8, SLC39A7, KARS1, DARS1, QRICH1, RPS3A, USP15, IFT25, LRRC40, SAE1, PAPSS1, RPS15A, HADHA, EXOC8, FH, AHCY, TARS2, RPS13, LMNA, PEX3, RAB7A, EIF4E, COX15, BSG, TECR, DDX5, GABARAPL2, RBBP4, NAA15, ACTN1, SDF4, ACO2, RPA3, ATP6V1A, SUGT1, CDK9, PSMD11, FLII, RABGAP1, COA3, ARV1, HTATSF1, UBA2, MOGS, PARK7, RBM8A, CIP2A, TAMM41, CAP1, MAEA, HNRNPF, FADS2, TBCD, GMPR2, WDR26, PRKAG1, KLK8, AFDN, CAMK1, TMED10, XPO6, STX18, THADA, ERLIN2

Column: 41586_2023_6089_MOESM11_ESM.xlsx-Fig_4e-Protein_names
Genes (19): ARL6IP5, RTN4, REEP3, GABARAPL1, RTN1, REEP2, AMFR, RETREG1, ATG7, USP24, USP9X, ATG9A, ATG4B, RTN3, GABARAP, ARL6IP1, ATG12, REEP4, HUWE1

Column: 41586_2023_6089_MOESM11_ESM.xlsx-Ext_data_Fig_8c_d-Unnamed_26
Genes (719): IQGAP2, AK4, GPD1L, COPS2, RAB3GAP1, UFSP2, MCM5, RPL38, CYC1, GOLM1, HNRNPD, MKRN2, FHL1, HNRNPLL, ATP5F1A, TIAL1, CNOT1, ATAD1, NUP107, EIF4A1, SRP54, ECHDC1, NDC1, DNAJC7, NSUN2, ORC4, SLC25A1, AARSD1, IDH3B, USP5, ATP5F1B, LAGE3, IPO11, DCTN2, RAB7A, PHB1, ANKFY1, HAX1, MYBBP1A, HSPB1, MAPRE2, ATP6V0D1, ACTR1B, TIGAR, PIGK, VDAC1, DNAAF5, HEATR3, MSMO1, TRIM33, PRPS1, DPY19L1, POLR1A, ADD1, SC5D, ARPC1B, SLC38A1, NCAPD2, EPRS1, TMEM43, TRAM1, SEC61A1, TUBB, GPR107, KNTC1, CTR9, HSD17B11, DCTN1, CUL2, ATL2, HM13, AFG3L2, SLC38A2, TBC1D4, HACD3, COA3, QRICH1, IPO9, GPAA1, ATRIP, SGPL1, SNRPD3, SCFD1, ATP1A1, FKBP4, GABARAPL1, PRIM1, DHCR7, REEP4, WASHC4, FADS2, HSDL2, ARL8A, AQR, ATP9A, IARS1, HELLS, EIF2B5, RAB3GAP2, DBNL, PRPF8, NUP93, ZDHHC7, FKBP8, SMC2, TBCD, GSTM3, TRAPPC8, FANCD2, MGST3, CHP1, FDPS, CERS5, CYB5A, LEMD2, OGA, CELF1, TACO1, TM9SF3, CTPS1, BZW1, GEMIN4, CLIC4, ERGIC1, XPOT, AFDN, RMND1, SLC33A1, UQCC4, ORC5, ACAD11, TELO2, CNIH4, DNAJA1, ATP5PB, EXOC7, PPP1CA, ACOT7, SLC25A4, VAC14, COX6C, KPNA1, MYO1D, RFC4, DNAJA2, CDS2, INTS3, RTN3, LBR, GSK3B, RER1, PTGES3, VAPA, RFC3, MSH6, SBDS, GALK1, LETM1, CNP, ACAT2, TM9SF4, MT-CO1, OSGEP, MT-ATP6, PIGT, ATXN10, ELP1, EXOC2, COPG2, PYCR3, TMEM41B, SCAMP1, SLC7A1, CDC45, ATP5F1C, COPG1, ATP5MJ, SLC19A2, MAGED2, TM9SF2, AP2A2, SEC62, SCD, ARL6IP1, DNAJC13, LARS1, FASTKD4, CDC37, UQCRH, TOMM20, COPE, DAD1, LRBA, SLC35E1, HUWE1, ATP5MK, LPCAT1, FANCI, NCAPG, ICMT, TRMT1L, EEF1G, UNC45A, SLC30A6, NOC2L, EXOC5, NT5C, COQ8A, ARMC6, ANO10, SPNS1, PRKDC, FOCAD, GFM1, PC, MOGS, VPS35, EMD, RTCA, UBE2M, PTPN1, SYNJ2BP, COPZ1, ELP2, TIMELESS, TARS2, SCAMP3, DDOST, UFL1, CHCHD3, DCUN1D5, SEC63, ILKAP, ATR, TSFM, SRPRA, UQCRQ, WFS1, CNBP, EMC1, MT-CO2, TRIM28, IPO4, DNAJB12, HEATR1, TNPO3, TOR1AIP2, EGLN1, TIMM17B, SNX27, MAP2K3, AP1G1, RTN1, DNAJC11, UCK2, MDN1, SLC25A24, UBE3C, PIGU, AP2S1, SPCS1, TBC1D15, CLPTM1, PRPSAP2, EDC4, JAGN1, AGK, NCDN, ARL6IP5, MT-ATP8, PRMT3, ARHGEF2, SPART, MT-CO3, ABCF2, KIFBP, STAG1, USP9X, ATAD3B, B4GAT1, TMEM161B, PTDSS2, CLPTM1L, AGPAT4, MLEC, ATP2B4, FASTKD2, TMEM161A, CYP51A1, TSN, EBP, TXNDC9, NPTN, NEK9, B3GAT3, IPO7, APPL1, ETFB, SLC1A5, TUBB4A, EYA3, VAPB, TRIP13, ERLIN2, PTDSS1, RNH1, SRP68, NDRG1, SPTLC1, PSMC2, SOAT1, POR, SNRNP200, CLASP1, DCP1A, MAD2L1, CAND1, PMPCB, EI24, DIS3, SMU1, TUBB8, TARBP1, NDUFS3, RCN2, CKAP5, ADSL, YIF1A, CLN6, GCLM, RO60, ALDH3A2, HADHA, POMT2, BIRC6, IMMT, ATP5MG, SAMHD1, BSG, DCPH1, RARS1, MRTO4, CHAMP1, HACD2, COPS3, CTNND1, ABCB7, BRI3BP, COPB1, IDH3G, YIF1B, EIF2B1, XPO6, BCAP31, ABCC1, ZMPSTE24, YIPF5, CUL4B, FAF2, SCYL1, NUP133, NDUFA5, ATAD3A, TUBGCP2, DNAJC3, FECH, PDXP, PFKP, CUL5, PGRMC2, RHBDD3, GBF1, ATP2A2, SPTLC2, TARDBP, CKAP4, CIP2A, ARHGEF1, CTNNBL1, DNAJB6, BTAF1, GNB1, SEC23IP, GABARAP, TUBB4B, HTT, SHMT1, ACSL3, ATP5PD, ILK, ELP3, SSR1, WASHC5, SUPT16H, ATP13A1, ARCN1, KLC1, VPS26A, SRPRB, OSTC, PREB, NF1, AIMP1, ZC3HAV1L, PIGS, TECR, NCBP1, HSPA14, FARSA, PDHB, ADAR, BCO2, TRAM2, NCAPH, HSD17B12, RPS3, RPN2, SAMM50, NELFB, ATP1B3, TIMMDC1, ANP32E, EIF2S1, STAM, RTN4, LMF2, TUBB2A, SLC3A2, EML4, TMX1, AMFR, GTF3C4, DHCR24, FUBP3, TMPO, TOMM5, POLA1, WAPL, WDR11, GMPS, COPS4, VDAC2, WLS, STAG2, MON2, NSDHL, TMED2, SUCLA2, DPM1, APH1A, TAPT1, GPS1, NCAPG2, SLC25A6, VDAC3, MMS19, SLC25A11, SPCS2, REEP2, TMEM115, CTBP1, SLC35F6, ESYT1, MRI1, NASP, NAA35, VKORC1, LMBR1, RNF5, NUP205, DDX39A, LPCAT3, SEC61A2, THOC2, PCNA, KDELR2, TOMM70, RPS27L, CUL1, ESYT2, PSMD14, TSPO, USP14, ECPAS, LCLAT1, SMC3, PGLS, DNAJA3, PI4KA, CLASP2, PTRH2, XPO5, AARS2, YIPF3, GCN1, ACP1, DPAGT1, TOMM40, EIF4G1, GGCX, UQCR10, SLC25A13, SAE1, MTOR, DGAT1, EXOC6, PKN2, ANAPC7, KPNA3, UBR4, SUCLG1, ACAT1, SLC25A10, SHPK, HDHD5, NCKAP1, ATG9A, ITPA, TMCO1, NAA15, DNAJC19, CLUH, GPR180, RETREG1, ARL1, MACO1, SMPD4, DSG2, SFXN4, UROD, RETREG3, OXA1L, CPSF3, ATP5F1D, ATP5PF, TMEM209, RAB21, FAM162A, ATP2B1, COX6A1, USP24, LIMA1, STXBP3, PSMD10, TUBB6, RDH11, SMIM11, GSTO1, SLC25A5, PRKCI, TBCB, ATP5MF, PPP1R8, SFXN1, ASPH, HSDL1, ATG7, CYFIP1, PTGES2, TRIP12, RTF2, MSH2, CIAO2B, DYM, C1QBP, LRPPRC, SLC4A2, UGDH, ATP6V1H, AIMP2, RAD50, GYS1, SURF4, PGAM5, NUP188, CSE1L, AGPS, TRRAP, MAGT1, TMTC3, TIMM44, NOSIP, THOC5, SCRIB, KDELR1, MBOAT7, ATP5PO, PDXDC1, KPNA2, CDK5, ADSS2, PRIM2, TBL2, SYNE1, NAMPT, MTREX, ATP1B1, VPS26B, PDS5B, MYO6, STT3A, SUGT1, SEC61B, SIGMAR1, CAPN2, ALG3, SLC2A1, SLC25A17, PPP6R3, PFKM, LRRC40, SLC25A3, TMEM208, TMEM165, PSMC1, METAP1, SYNGR1, COX7C, GEMIN5, POLR2E, ACADSB, SLC39A14, CERS1, ACACA, HECTD1, CLPX, NDUFA10, COPA, NAP1L1, EIF4G2, PHB2, DCAKD, CYB5R1, RFT1, ELOB, RECQL, CAPN1, NARS2, SLC7A5, USO1, HAT1, FERMT2, ATP5ME, SLC30A7, VPS51, MT-ND1, TMEM38B, TUBA1C, STX5, SLC35F1, PYCR1, NCLN, EIF2S2, NUP160, NUP85, STT3B, SCAMP2, CDIPT, ZW10, PITRM1, CEPT1, SACM1L, PPP4R3A, NUP155, AP2A1, IDH2, MT-ND4, PGRMC1, GNE, TMEM97, ORC3, AUP1, PAPOLA, COX15, RANGAP1, SKIC2, PYCR2, SLC5A6, COMT, YARS2, PUM1, OMA1, PRPF6, HMOX2, CERS2, KPNB1, EXOC1, DOCK7, SCAMP4, SEC22B, PRPSAP1, DIAPH1, LARS2, EIF2B3, SLC35B2, HK2, PPP2R1A, ALG6, SDF4, PDS5A, LMAN2, COXFA4, XPO1, PDCD6, RPN1, NARS1, MRE11, MCM7, OTUB1, RFC5, TMEM33, HTATSF1, SLC16A1, NOB1, RPP30, UMPS, IPO5, RABGAP1, SLC27A4
